Source: Rummagene, which extracts columns of genes from supplementary tables. Genes are given as human symbols even where the study used another organism, and not in the table's order.

Genes (6): C4A, PSMD1, C5, F5, C2, C5AR1
Column: SC-OLF-D6SC06226A-s001.pdf-12-F5

Genes (6): C4A, C2, C5AR1, PSMD1, C5, C3
Column: SC-OLF-D6SC06226A-s001.pdf-12-F3

Paper: PMC13681190
